Paper: PMC10068441
Source: Rummagene, which extracts columns of genes from supplementary tables. Genes are given as human symbols even where the study used another organism, and not in the table's order.

Column: ccr-22-1936_supplementary_tables_s3-s13_suppts3-ts13.docx-1-Gene
Caption: Supplementary Tables S3-S13  Click here for additional data file
Genes (42): ABCA13 ANK2 ANPEP ARID1A ATM ATP9B BAP1 CACNA1I COL11A1 COL12A1 CSMD3 DMD DNAH7 DOCK8 DST FAT1 FAT3 FAT4 FRAS1 GUCY1A2 KDM5C KMT2C LRP1B MDN1 MTOR NRXN1 PBRM1 PEAK1 PIEZO2 PRKDC PTEN PTK7 SETD2 TENM1 TP53 TRRAP USP24 VHL WDFY3 ZAN ZFHX4 ZNF469

Column: ccr-22-1936_supplementary_tables_s3-s13_suppts3-ts13.docx-2-Unnamed_0; ccr-22-1936_supplementary_tables_s3-s13_suppts3-ts13.docx-3-Unnamed_0; ccr-22-1936_supplementary_tables_s3-s13_suppts3-ts13.docx-4-Unnamed_0; ccr-22-1936_supplementary_table_s2_suppts2.xlsx-Sheet1-Unnamed_7
Caption: Supplementary Tables S3-S13  Click here for additional data file
Genes (12): ATM ATP9B BAP1 COL11A1 DMD KDM5C PBRM1 PTK7 SETD2 TP53 TRRAP VHL
